Gene lists read by software from the paper's tables and supplementary files (Rummagene). Names were converted to human gene symbols, whatever the organism studied; row order is not kept.

Genes (15): MAOA, HSP90AA1, PIK3CA, CYP2C9, MAPK8, MAOB, EGFR, ESR1, BCL2, CYP2C19, CTNNB1, AKT1, STAT3, SRC, CYP3A4
Column: NarraJ-4-e1016.nxml-Table_2-Protein_name

Genes (15): JAK2, STAT3, SRC, ESR1, AKT1, EGFR, JAK1, CXCL8, CTNNB1, MMP2, MAPK8, MMP9, PRKCD, CREBBP, PIK3CA
Column: NarraJ-4-e1016.nxml-Table_3-Protein_name

Paper: PMC11731942
